Paper: PMC8458405
Source: Rummagene, which extracts columns of genes from supplementary tables. Genes are given as human symbols even where the study used another organism, and not in the table's order.

Column: 42003_2021_2636_MOESM4_ESM.xlsx-Supplementary_Data_1-Supplementary_Data_1; 42003_2021_2636_MOESM4_ESM.xlsx-Figure_2C-Gene
Caption: Supplementary Data
Genes (431): AAK1, ABL1, ABL2, ACTR2, AK1, AK2, AKT1, AKT2, AKT3, ALPK1, ALPK2, ALPK3, ARAF, ATM, ATR, BCKDK, BCR, BMP2K, BMPR2, BMX, BRAF, BRD2, BRD3, BRD4, BRSK1, BRSK2, BTK, BUB1, BUB1B, CALM1, CAMK1, CAMK1D, CAMK2B, CAMK2D, CAMK2G, CAMK4, CAMKK1, CAMKK2, CASK, CDC42BPA, CDC42BPB, CDC42BPG, CDK1, CDK11A, CDK11B, CDK12, CDK13, CDK14, CDK16, CDK17, CDK18, CDK2, CDK5, CDK7, CDK9, CDKL5, CHEK1, CHEK2, CHKB, CILK1, CIT, CKB, CKM, CKMT1A, CKMT2, CKS1B, CLK1, CLK2, CLK3, CLK4, CMPK1, CSNK1A1, CSNK1D, CSNK1E, CSNK1G1, CSNK1G3, CSNK2A1, CSNK2A2, CSNK2B, DAPK1, DAPK2, DCK, DCLK1, DCLK2, DDR1, DDR2, DGKA, DGKD, DGKH, DGKQ, DGKZ, DYRK1A, DYRK2, EEF2K, EGFR, EIF2AK1, EIF2AK2, EIF2AK3, EIF2AK4, EPHA1, EPHA2, EPHB2, EPHB3, EPHB4, ERBB2, ERBB3, ERBB4, ERN1, FASTKD2, FER, FES, FGFR1, FGFR4, FGR, FLT4, FN3K, FRK, FYN, GAK, GALK1, GALK2, GKAP1, GRK5, GRK6, GSK3A, GSK3B, HCK, HIPK1, HIPK2, HIPK3, HK2, HK3, HSPB8, IGF1R, IKBKB, IKBKE, ILK, IP6K1, IRAK1, IRAK3, IRAK4, ITPK1, ITPKA, ITPKB, ITPKC, KALRN, KIT, KNDC1, KSR1, KSR2, LATS1, LATS2, LCK, LIMK1, LIMK2, LMTK1, LMTK2, LRRK2, LYN, MADD, MAGI1, MAGI2, MAGI3, MAP2K1, MAP2K2, MAP2K3, MAP2K4, MAP2K5, MAP2K6, MAP2K7, MAP3K1, MAP3K10, MAP3K11, MAP3K12, MAP3K13, MAP3K2, MAP3K3, MAP3K4, MAP3K5, MAP3K6, MAP3K7, MAP3K8, MAP3K9, MAP4K1, MAP4K2, MAP4K3, MAP4K4, MAP4K5, MAPK1, MAPK10, MAPK12, MAPK13, MAPK14, MAPK15, MAPK3, MAPK4, MAPK6, MAPK7, MAPK8, MAPK9, MAPKAPK2, MAPKAPK3, MAPKAPK5, MARK1, MARK2, MARK3, MARK4, MAST1, MAST2, MAST3, MAST4, MASTL, MELK, MET, MINK1, MKNK1, MKNK2, MLKL, MNAT1, MST1R, MTOR, MYLK, MYLK3, MYO3B, MYT1, NADK, NAGK, NDRG1, NEK1, NEK11, NEK3, NEK4, NEK6, NEK9, NLK, NME2, NME3, NR4A3, NRBP1, NRBP2, NRK, NUAK1, NUAK2, NUMBL, OBSCN, OXSR1, PAK1, PAK2, PAK3, PAK4, PAK6, PANK1, PANK2, PANK4, PASK, PBK, PDGFRA, PDGFRB, PDPK1, PEAK1, PFKFB2, PFKFB3, PFKL, PFKM, PFKP, PGK1, PHKA1, PHKA2, PHKB, PHKG2, PI4K2A, PI4K2B, PI4KA, PI4KB, PIK3AP1, PIK3C2A, PIK3C2B, PIK3C3, PIK3CA, PIK3CD, PIK3R1, PIK3R2, PIK3R4, PIK3R5, PIK3R6, PIKFYVE, PIP4K2B, PIP5K1A, PIP5K1B, PIP5K1C, PKD2, PKLR, PKMYT1, PKN1, PKN2, PKN3, PLK1, PLK4, PNKP, PPIP5K1, PPIP5K2, PRKAA1, PRKAA2, PRKAB1, PRKAB2, PRKACA, PRKACB, PRKAG2, PRKAR1A, PRKAR1B, PRKAR2A, PRKAR2B, PRKCA, PRKCB, PRKCD, PRKCE, PRKCH, PRKCI, PRKCQ, PRKCZ, PRKD1, PRKD2, PRKD3, PRKDC, PRKG1, PRKG2, PRKRA, PRP4K, PRPF4, PTK2, PTK2B, PTK6, PTK7, PXK, RAF1, RIOK1, RIOK2, RIOK3, RIPK1, RIPK2, RIPK3, RIPK4, ROCK1, ROCK2, ROR1, ROR2, RPS6KA1, RPS6KA2, RPS6KA3, RPS6KA4, RPS6KA5, RPS6KA6, RPS6KB1, RPS6KB2, RPS6KC1, SCYL1, SCYL2, SCYL3, SGK1, SGK2, SGK3, SIK1, SIK2, SLK, SMG1, SNRK, SPEG, SPHK2, SRC, SRM, SRPK1, SRPK2, STK10, STK11, STK17A, STK24, STK25, STK3, STK32C, STK33, STK36, STK38, STK38L, STK39, STK4, SYK, TAF1, TAOK1, TAOK2, TAOK3, TBK1, TESK1, TESK2, TGFBR2, TK1, TLK1, TLK2, TNIK, TNK1, TNK2, TP53RK, TRIM24, TRIM28, TRIM33, TRIO, TRPM7, TRRAP, TTBK2, TTK, TTN, TWF1, TWF2, TYK2, TYRO3, UCK1, UCK2, UCKL1, ULK1, ULK2, ULK3, ULK4, VRK1, VRK2, VRK3, WEE1, WNK1, WNK2, WNK3, WNK4, XYLB, YES1

Column: 42003_2021_2636_MOESM4_ESM.xlsx-Supplementary_Data_2-Unnamed_2; 42003_2021_2636_MOESM4_ESM.xlsx-Figure_4A-Gene; 42003_2021_2636_MOESM4_ESM.xlsx-Figure_4B-Gene; 42003_2021_2636_MOESM4_ESM.xlsx-Supplementary_Figure_3A-Gene
Caption: Supplementary Data
Genes (19): AKT1, AKT2, BRAF, CDK4, CDK6, EGFR, ERBB2, ERBB3, FGFR1, FGFR2, JAK2, KIT, MAPK1, MET, PDGFRA, PIK3CA, PIK3CB, PIK3R2, RAF1

Column: 42003_2021_2636_MOESM4_ESM.xlsx-Supplementary_Data_3-Unnamed_2
Caption: Supplementary Data
Genes (11): BRAF, CDK4, CDK6, EGFR, ERBB2, FGFR1, FGFR2, KIT, MET, PDGFRA, PIK3CB

Column: 42003_2021_2636_MOESM4_ESM.xlsx-Supplementary_Data_6-Unnamed_3; 42003_2021_2636_MOESM4_ESM.xlsx-Figure_6A-Marker
Caption: Supplementary Data
Genes (37): ACVR1B, ACVR2A, AKT1, AKT2, AKT3, ARAF, ATM, CDK2, CDK4, CDK6, CHEK2, CSNK1D, EGFR, ERBB2, FGFR2, FGFR4, GSK3B, INSR, MAP2K1, MAPK1, MAPK3, MET, MTOR, NTRK2, PDGFRA, PDGFRB, PIK3CA, PIK3R1, RAF1, RPS6KA3, RPS6KB1, STK11, STK4, TAOK1, TAOK2, TAOK3, TGFBR1

Column: 42003_2021_2636_MOESM4_ESM.xlsx-Figure_4C-Marker
Caption: Supplementary Data
Genes (37): ABL1, AKT1, AKT2, AKT3, ARAF, BRAF, CDK2, CDK4, CDK6, EGFR, ERBB2, ERBB3, ERBB4, FGFR1, FGFR2, IGF1R, INSR, JAK2, KIT, KSR1, MAP2K1, MAP2K2, MAPK1, MAPK3, MET, MTOR, PDGFRA, PDGFRB, PDK1, PIK3CA, PIK3CB, PIK3R1, PIK3R2, RAF1, ROS1, RPS6KB1, STK11

Column: 42003_2021_2636_MOESM4_ESM.xlsx-Figure_5A-Gene
Caption: Supplementary Data
Genes (296): ABL1, ABL2, ACVR1, ACVRL1, ADK, AKT3, ALK, ARAF, ATM, ATR, AURKB, AXL, BCR, BMP2K, BMPR2, BMX, BRAF, BRD2, BRD3, BTK, BUB1, CALM1, CAMK1D, CAMK2B, CAMK2D, CAMK2G, CAMK4, CAMKK1, CAMKK2, CDC42BPA, CDK1, CDK10, CDK11B, CDK13, CDK14, CDK16, CDK17, CDK18, CDK19, CDK2, CDK4, CDK5, CDK6, CDK7, CDK8, CERK, CHEK1, CHEK2, CHKA, CHUK, CKM, CLK1, CLK2, CLK3, CLK4, CSF1R, CSNK1E, CSNK1G1, CSNK1G2, CSNK1G3, DAPK1, DAPK3, DCK, DCLK1, DCLK2, DDR1, DDR2, DMPK, DTYMK, DYRK1B, EEF2K, EGFR, EIF2AK1, EIF2AK2, EIF2AK3, EIF2AK4, EPHA1, EPHA2, EPHA3, EPHA4, EPHA5, EPHA6, EPHA7, EPHA8, EPHB1, EPHB2, EPHB3, EPHB4, EPHB6, ERBB2, ERBB3, ERBB4, ERN1, FER, FES, FGFR1, FGFR2, FGR, FLT1, FLT4, FRK, FYN, GALK2, GRK5, GRK6, GSK3B, GUCY2C, HIPK1, HK1, IGF1R, IKBKE, INSR, INSRR, IRAK1, IRAK3, IRAK4, ITPKA, ITPKB, JAK1, JAK2, JAK3, KIT, LCK, LIMK2, LRRK2, LYN, MAP2K1, MAP2K3, MAP2K4, MAP2K5, MAP2K6, MAP2K7, MAP3K1, MAP3K10, MAP3K11, MAP3K12, MAP3K3, MAP3K5, MAP3K6, MAP3K7, MAP3K8, MAP4K2, MAP4K3, MAP4K4, MAPK12, MAPK13, MAPK7, MAPK8, MAPKAPK2, MAPKAPK3, MAPKAPK5, MARK1, MARK3, MAST3, MELK, MERTK, MET, MINK1, MKNK1, MKNK2, MLKL, MST1, MST1R, MTOR, MVK, MYLK, MYLK2, NEK1, NEK3, NEK6, NEK7, NLK, NME1, NME2, NPR1, NPR2, NR4A3, NTRK2, NTRK3, NUAK1, PAK1, PAK4, PASK, PBK, PDGFRA, PDGFRB, PDK1, PDK2, PDK3, PDK4, PFKFB3, PHKG1, PHKG2, PI4K2A, PI4K2B, PI4KA, PIK3C2A, PIK3C2B, PIK3C2G, PIK3C3, PIK3CB, PIK3CD, PIK3CG, PIK3R1, PIK3R2, PIK3R5, PIP5K1A, PKMYT1, PKN1, PKN2, PLAU, PLK1, PMVK, PRKAA2, PRKAB1, PRKAB2, PRKACA, PRKACB, PRKAR2B, PRKCA, PRKCB, PRKCD, PRKCE, PRKCG, PRKCH, PRKCI, PRKCQ, PRKCZ, PRKD1, PRKD2, PRKD3, PRKG1, PRKG2, PRKX, PTK2, PTK2B, PTK6, RAF1, RIPK1, RIPK2, ROCK1, ROCK2, ROS1, RPS6KA1, RPS6KA2, RPS6KA3, RPS6KA4, RPS6KA5, RPS6KA6, RPS6KB1, RPS6KB2, SGK2, SGK3, SIK2, SIK3, SLK, SMG1, SPHK1, SPHK2, SRC, SRPK1, STK11, STK16, STK17A, STK3, STK33, STK36, STK38L, STK4, SYK, TAF1, TAOK1, TEC, TEK, TESK1, TESK2, TGFBR1, TGFBR2, TIE1, TK2, TNIK, TNK1, TNK2, TPK1, TRIM24, TRPM6, TRPM7, TTK, TTN, TYK2, ULK1, ULK3, WEE1, WNK1, YES1, ZAP70

Column: 42003_2021_2636_MOESM4_ESM.xlsx-Figure_6C-Gene
Caption: Supplementary Data
Genes (9): AKT1, AKT2, CSNK1D, CSNK1E, MTOR, PIK3CA, PIK3R2, STK3, TAOK3

Column: 42003_2021_2636_MOESM4_ESM.xlsx-Supplementary_Figure_3C-Marker
Caption: Supplementary Data
Genes (9): AKT3, CDK4, EGFR, ERBB2, PDGFRA, PDGFRB, STK11, STK3, TAOK1
